Source: Rummagene, which extracts columns of genes from supplementary tables. Genes are given as human symbols even where the study used another organism, and not in the table's order.

Genes (11): SLC22A7 SLC22A8 SLC22A9 SLCO1A2 SLCO1B1 SLCO1B3 SLCO1C1 SLCO2B1 SLCO3A1 SLCO4A1 SLCO4C1
Column: ijms-22-03819.nxml--Proteins
Caption: Green I Master (Roche, Basel, Switzerland) and primers that were designed in our laboratory (**Table 4**)  Sequences of the primers used for amplification of genes of interestABCC1ABCC4ABCG2SLC10A6SLC22A11SLC51ASLC51BSLCO1A2SLCO1B3SLCO1C1SLCO2B1SLCO3A1SLCO4C1SLCO4A1SLCO1B1

Paper: PMC8067723
